Paper: PMC8938586
Source: Rummagene, which extracts columns of genes from supplementary tables. Genes are given as human symbols even where the study used another organism, and not in the table's order.

Column: 12672_2022_477_MOESM1_ESM.docx-0-Genes
Caption: Supplementary file 1 (DOCX 34 KB)
Genes (159): AIFM1 ALOX15 BAX BCL2 BID BIRC2 BIRC3 CAMK2A CAMK2B CAMK2D CAMK2G CAPN1 CAPN2 CASP1 CASP8 CFLAR CHMP1A CHMP1B CHMP2A CHMP2B CHMP3 CHMP4A CHMP4B CHMP4C CHMP5 CHMP6 CHMP7 CYBB CYLD DNM1L EIF2AK2 FADD FAF1 FAS FASLG FTH1 FTL GLUD1 GLUD2 GLUL H2AB1 H2AB2 H2AB3 H2AC1 H2AC11 H2AC12 H2AC13 H2AC14 H2AC15 H2AC16 H2AC17 H2AC18 H2AC19 H2AC20 H2AC21 H2AC25 H2AC4 H2AC6 H2AC7 H2AC8 H2AJ H2AX H2AZ1 H2AZ2 HMGB1 HSP90AA1 HSP90AB1 IFNA1 IFNA10 IFNA13 IFNA14 IFNA16 IFNA17 IFNA2 IFNA21 IFNA4 IFNA5 IFNA6 IFNA7 IFNA8 IFNAR1 IFNAR2 IFNB1 IFNG IFNGR1 IFNGR2 IL1A IL1B IL33 IRF9 JAK1 JAK2 JAK3 JMJD7-PLA2G4B MACROH2A1 MACROH2A2 MAPK10 MAPK8 MAPK9 MLKL NLRP3 PARP1 PGAM5 PLA2G4A PLA2G4B PLA2G4C PLA2G4D PLA2G4E PLA2G4F PPIA PPID PYCARD PYGB PYGL PYGM RBCK1 RIPK1 RIPK3 RNF103-CHMP3 RNF31 SHARPIN SLC25A31 SLC25A4 SLC25A5 SLC25A6 SMPD1 SPATA2 SPATA2L SQSTM1 STAT1 STAT2 STAT3 STAT4 STAT5A STAT5B STAT6 TICAM1 TICAM2 TLR3 TLR4 TNF TNFAIP3 TNFRSF10A TNFRSF10B TNFRSF1A TNFSF10 TRADD TRAF2 TRAF5 TRPM7 TYK2 USP21 VDAC1 VDAC2 VDAC3 VPS4A VPS4B XIAP ZBP1
